Source: Rummagene, which extracts columns of genes from supplementary tables. Genes are given as human symbols even where the study used another organism, and not in the table's order.

Genes (961): SACK1B HBB RYR3 IGSF9B INA ITGB8 LRP1B C16orf89 DSG3 ITGA2 GJB2 FGL1 SPTB PRSS2 SCD HILPDA LRFN4 FSCN1 F5 MMRN1 IL7R PSCA CP CDHR4 STXBP5L KIF14 SYT1 LYPD6 CCL18 HAGHL MLXIPL PPP2R2C HBA1 SERPINB5 PGC ABCB1 CA2 LYPD3 NGFR PROC TNS4 CXCL9 COMP SFRP2 HSD17B13 DHRS9 STRA6 ERAP2 FGA IFI44L MUC5AC GPD1 ITGB3 SCEL PARP10 CFAP73 PEBP4 ABCC6 SMIM24 CNMD VTN IL6 ANLN ALOX15 SLC4A11 GPR158 VCAN CPXM1 DMBT1 NOXA1 KRT23 COL25A1 SOX11 MZB1 NPPB GREM2 GBP6 ZNF208 TEKT1 UBD MMP13 SFTPC FGFR3 NKG7 EPPK1 GPNMB CTSV SECTM1 HPGD ASPM TFAP2A LONRF2 CNTNAP2 PCSK1N SAA2 SPINK1 HMGCS2 CD163 SUSD4 PRR29 STMN2 PCSK2 RRM2 MUC20 UGT8 LRRC4B SAA1 RECQL4 VNN2 NKAIN2 ARMC3 COL6A3 COL10A1 NRGN GRIK3 COL9A2 SGPP2 ELAVL2 SLC26A9 MYO3A CCN4 SULT4A1 ADH1C MSMB SPON2 ATP1A2 GSTA1 LIF S100P SYT13 GNG4 KCNK5 COL3A1 GRIA1 CDKL2 FOSB ADARB2 ZNF385B TUBB4A NEFL CDC20 CLGN LVRN BMP3 PPP4R4 AZGP1 QPCT CDHR3 DEPDC1 SHISA9 KRT4 MRC1 DOC2A CAMK2B KLK7 SEZ6L CNTN1 ERN2 CYP4B1 AKR1C1 ABCC3 FCGR3A CHST9 ACVR1C LRRC32 SPAG6 MS4A1 TBX15 PPM1E TTYH1 C6 DNAI2 CXCL2 C1orf116 SIRPB1 COL7A1 MELK GSTM5 ANGPT2 PTGDS KRT6C UNC80 FCN1 RBP4 BPIFB1 TRAPPC5 CFAP100 PON3 SERPINA5 REEP6 COL22A1 HSPA4L MIB2 SLC4A4 NT5E TUBB3 CACNA1B HBA2 ZFY PKD1L2 NECAB1 KBTBD12 PLAAT5 CFI CAVIN2 PTGS2 FBN2 HGD TF MKI67 PHGDH OLR1 ENPEP TNNT1 ECEL1 CFP TENM2 SYT4 CCNB2 RGS1 AQP9 TUBA4B SNCG SERPINB13 IGLL5 PTX3 SELENOP CD36 ELF3 CDH4 EGR3 AQP1 FGFR4 PLIN1 FMO5 DDX3Y POF1B DLGAP1 ATRNL1 INHBA PRG4 MMP10 PALLD GLT1D1 CYP1A1 EPHA10 TNXB PAX6 KCNJ15 CERKL CSTA SPRR1B SORBS2 LEP CSF3R MTMR7 ERICH3 CHGB DDN CNNM1 SLCO4A1 GALNT5 NME3 OGN SFRP1 PAEP CXCL6 SMOC1 CLDN5 NPPA ACTG2 AKR1B10 DPYSL4 ADH7 GDA COL28A1 DNAH11 IGSF11 KANK4 SFTPA1 OGDHL UPK1B TFF3 ECM2 PENK DPP4 GRIN2A SPINK5 ZBBX SLPI C11orf96 S100A2 CRABP1 ZNF365 POPDC3 C1QB CALML3 SPOCK3 FUT9 SPHK1 RET NTS TMEM150C RELN POU2AF1 TGM1 COL4A6 THBS4 MYBL2 TREM1 SLC1A7 AKR7A3 PTH2R HSPB1 FAT2 CALB1 PKP1 NSG1 RGMA EPHA1 NETO1 RIMS4 DNAH3 EPHA7 APOA1 CEL NRXN1 S100A9 FST ASPN VWA3A IGF2BP1 OSMR FGG SCGB1A1 EGF SFN NAPRT SH3RF2 SCUBE3 DIO2 CXCL17 UGT2B4 SLC7A11 ALDH1L1 KCNQ5 GRIN2C NFE2 ESR1 AEBP1 IER3 TK1 MYB PRIMA1 BCAS1 S100A12 ZIC1 SUSD2 CADM2 XK CCL5 ATP13A4 IDO1 PLCH2 IL33R LTF CYP3A5 MYOM3 SLC11A1 KIF19 RPS4Y1 KCNE4 ADH1B PCSK1 PIGR CFB A2ML1 DES LRRC15 CRYM SFTPB PLIN4 CRIPTO FAXDC2 IP6K3 ORM1 APOD PDZK1IP1 LRAT OASL TNNC1 SYT12 ETNPPL CEMIP RGS7BP NR4A1 TMPRSS3 DAPL1 DIRAS2 IGSF10 CLDN2 TFCP2L1 SELP FOXJ1 AQP5 RHPN1 CACNA2D2 COL1A1 ERBB4 STUM SLITRK6 BEX1 PDK4 GLDC ECRG4 EYA1 SPRR2A SCNN1D MELTF MYH11 MET DCDC2 HR GPX2 MYO3B SAMD11 EYS CCL2 CXCL10 TMEM63C FNDC1 NCR3LG1 MB FAT3 SERPINE1 HPCAL4 AQP3 KIT ROPN1L WDR72 PI3 SOX2 AKR1C2 GFAP FGB RARRES1 DDC SCN4A ALAS2 CHI3L1 MTTP FKBP5 PLA2G2A RAB3B PCDHGC5 COL1A2 LHFPL4 ZBED6 PSAT1 MUC13 NMNAT2 DTHD1 LMO3 COL11A1 COXFA4L2 PRODH AP3B2 SLC5A1 PGCKA1 HES6 ADGRF1 MYOCD SEMA3E PLEKHG4B KCNH8 IGFBP3 ITK CXCL13 FGF2 CFTR CILP ONECUT2 CLU SPRR3 STAC2 IGF2BP3 CALB2 VSNL1 LGALS12 G0S2 CHRNA3 HSPG2 DNAH5 KRT6A CACNG4 EGR1 AMBP FBP1 MARVELD2 FRRS1 SH2D5 PTPRZ1 RHCG SERPINB2 FAM171A2 DLK1 ATP10B ANKRD1 FREM2 CLDN10 DPP6 RAMP1 CNGA1 ADM SLC6A15 MUC3A MUC16 MRAP2 TOGARAM2 SLCO1A2 APOE ECT2L L1TD1 GADD45G KCNS1 BIRC5 TDO2 KRT17 B4GALNT4 IL1B EIF1AY TRPM8 HAS3 KCNH1 KLB PNCK SFRP4 S100A1 SLC60A1 HSPA6 LRP2 CIDEC WIF1 NR4A3 CPAMD8 TLR3 ANGPTL4 PLA2G7 SLC51A ELOVL6 SCGN CDH12 C7 KDM5D CA10 THNSL2 NPTX1 TOX3 BRINP1 NLRP2 LGI3 STEAP4 LIPH EYA4 CXCL14 CTSE PHACTR3 PAX8 KCNH2 AMPH OMD CRLF1 KLK10 ZIC5 MUC5B SFTA2 TOP2A ALB MATK ATF3 CACNA1I THEM6 KRT5 GNLY BPIFA1 FPR1 CPS1 TRDN TSPAN8 KCNJ10 NTRK2 KLK11 ITGB4 FGF9 COL2A1 CDA TGFBI ALPK2 LRRN1 PAPPA2 MUC1 ABCA13 DRC1 TNNT3 MMP17 PTPRT KRT16 OPLAH KRT13 NEFH SFTPD UCHL1 PLN CA4 COL4A3 TMC5 SFTPA2 KLK6 CFAP126 AQP7 PCDH19 KYNU MMP1 KRT14 KRT15 HK3 GPM6A SLC22A3 HP CYP24A1 MMP9 RNF128 CALCA P2RY1 GABRB3 TNFRSF11B TRIM55 CA3 CCR5 SACK1A PPP1R16A MYO18B MMP12 PTHLH KCNT1 CLEC4F CDHR1 CYP1B1 F13A1 MSLN COL6A2 KRT7 JAKMIP3 ADGRG6 DNAH17 RANBP3L TMEM184A GABRP KIF1A ENKUR ASPHD1 KLHDC7A LYZ FSTL4 SCGB3A2 HMCN1 CLDN1 TMEM178B SLC16A9 CST1 HKDC1 ARC TFPI2 TNC LAMP3 CES1 HOPX FCGR3B ABCG2 CHTF18 GABRA3 MYBPC1 VEGFA PPP1R1B ZMYND10 IL17RB CLDN6 AREG PDIA2 DLEC1 CFD HMGA2 SLC38A3 SPAG17 SYT2 VTCN1 CCDC141 VNN1 PCP4 FABP7 FAM81B ADAMTS4 RTN4RL2 FN1 ZBTB16 SLAMF7 TTK IGFBP5 ST6GAL2 SCG2 ACKR3 SLC14A1 DST COL8A1 CCL20 SCARA5 SLITRK4 KRT6B ATP6V1B1 FYB2 PI15 CREG2 PRSS3 PNMA3 PCSK9 DUOX2 FOS MARCO MUC4 CEACAM1 DNAH2 L1CAM POSTN SGMS2 TFR2 SLC7A2 GRP EGR2 VIL1 CLCA2 ACHE CLDN18 KLKB1 OLFM4 C4BPB CCDC78 LYVE1 JCHAIN LCN2 RASD1 CEACAM5 CA14 USP9Y CLIC6 AADAC ELAPOR1 FNIP2 CD14 CTNND2 CHGA OCLN EMILIN1 HS6ST3 LRG1 CLDN3 SERPINA3 C2 CPNE4 RGS6 AQP4 TRIM58 ABCA4 FAM167A BHMT2 KCNH3 ENC1 ENHO COL4A4 TMEM59L PCK1 TESC THBS1 VSTM2L LIME1 SCN1A PRSS12 CSMD1 RORC VIT UBE2C ELFN2 AGT POU5F1 RTKN2 CAPN8 EREG TSPAN11 GDF15 UTY MSR1 IL1RN SALL1 IRX6 TRHDE ITGA1 PROM1 ARHGEF4 SCAND1 WNT11 EEF1A2 ALDH3A1 RASL11B CD109 PI16 MMP11 TLR2 DNER EDN1 BMPR1B LTB HJURP FOLR1 MACF1 RIMS2 DNAH6 SLC4A1 SCIN SLC39A4 NEB SOCS3 MAP7D2 GPRC5A DTL DSP MEGF10 PCDH20 MLC1 FNDC10 FABP4 SERPINB3 APLNR CFAP157 GAP43 NEK2 SV2C FOXQ1 SCN3A SLC34A2 MME TUBB2B TMEM119 CPLX2 ISG15 HHLA2 CD79A STC1 PLEKHS1 ADIPOQ KRT1 AK5 RASSF6 TRIM29 APOB DDR2 CLEC3B MXRA5 RIMBP2 GRIK2 PRAME GJB6 COL17A1 CYP2B6 IGFBP2 ADGRB1 B3GALT2 AKR1C3 HPN NDUFS7 JUNB CDT1 BMP7 CXCL1 FBN3 SLC44A4 CITED4 DSC3 PTPRN CCDC85B CNGB1 METRN MT1G FCGBP ATP1A3 ESPN CA12 FBXO2 GABBR2 SERPINA1 GZMA IRX2 RNF208 ANGPTL7 GREM1 SLC29A4 SCGB3A1 C4BPA MEGF11 NPTX2 ITPKA OXTR CACNA1E CD24 LRRN3 NAPSA GAD1 CXCL5 HPR XDH PCP4L1 ACSL6 CDO1 MFAP5 COL9A1 POLQ GSTM1 ADAM23 SLC27A2 CHI3L2 S100A8 SPP1 PEG10 TP63 DUSP1 CYP4F11 CDKL5 TENM1 SBSN ST6GALNAC1 ALOX15B TM4SF4 ABCC2 RRAD CHIT1 NEURL1 CX3CR1 CXCL8 DMGDH ADAM12 CRABP2 DPP10 SLC5A9 ERMN CEACAM6 APOL4 TJP3 VWA7 FAT1 NEFM SCN2A RTN4R BAIAP3
Column: ACEL-20-e13280-s008.xlsx-Table_S7_Related_to_Fig_4-Unnamed_1; ACEL-20-e13280-s008.xlsx-Table_S7_Related_to_Fig_4-Unnamed_3; ACEL-20-e13280-s008.xlsx-Table_S7_Related_to_Fig_4-Unnamed_5; ACEL-20-e13280-s008.xlsx-Table_S8_Related_to_Fig_S7-Unnamed_1; ACEL-20-e13280-s008.xlsx-Table_S8_Related_to_Fig_S7-Unnamed_3; and 6 more
Caption: distribution of total counts among samples, which we used to remove low‐expressing samples (Figure **S1**)  Tables S1 and S12  Click here for additional data file

Genes (507): PRG4 FUT9 RTKN2 S100A1 APLNR CA10 METRN C4BPA BEX1 SLC14A1 KRT1 SERPINB2 NPPA PROM1 IGFBP5 CCL20 AKR7A3 PRSS2 ARMC3 TNNT1 ELFN2 KANK4 SPOCK3 EEF1A2 SPP1 MACF1 MELTF CYP2B6 MUC4 SFTPA1 SYT12 CACNA1B CERKL C2 PRSS3 CNTNAP2 DTHD1 OMD COL6A3 COL1A1 AQP4 OCLN RIMS4 IL33R PTPRZ1 PI15 MYBL2 AMBP CLDN3 CHGA PNCK MXRA5 HMGCS2 DDX3Y IGFBP3 SECTM1 ATP10B LIPH PCDH19 RET LGI3 DMBT1 SLC7A11 SERPINB13 MRC1 PRAME FSCN1 C1orf116 ABCG2 ABCA13 CYP24A1 RYR3 EGR2 WDR72 GABRP NPTX2 PCP4 PPP2R2C GABRB3 OGDHL CCDC78 KRT16 KCNH2 KCNJ15 STXBP5L KIF1A KCNE4 ADAM12 CPS1 PPP1R1B FNDC1 EYA4 CCL18 TRPM8 F5 ATP13A4 HBA2 ADAM23 HLA-DQB2 BPIFB1 PEBP4 TFF3 ASPN CYP4F11 KRT6B LTF DSC3 COL22A1 PSCA CDA FBN2 ZFY SOX11 CHTF18 FGB FAM81B SCGB1A1 IDO1 HLA-DRB5 CLDN5 LIF HHLA2 COL9A1 FAM167A STRA6 KLK11 WIF1 BRINP1 CLDN6 CLIC6 PROC CRABP1 ZBTB16 EPHA7 TNC OLFM4 CST1 HBB FGG MMP1 SLAMF7 IGFBP2 CCNB2 CD109 SPHK1 CNGB1 IGF2BP1 PDIA2 TRDN SFTA2 CCDC85B DAPL1 RRM2 NPPB HP CFTR SPON2 CCL5 KRT6C ADH7 CLDN18 SNCG STUM ERN2 MMP9 ADH1B MME LRRN1 CHI3L2 PLEKHS1 GPRC5A DNAI2 LYZ UNC80 SH2D5 CA2 CNTN1 SOCS3 PTGDS RARRES1 DCDC2 FCN1 UBE2C RELN GAD1 RTN4RL2 CDH12 MUC5AC FAT1 RECQL4 SOX2 ZNF385B CCL2 KCNK5 PIGR CAVIN2 CDHR3 BPIFA1 KRT14 CRIPTO SLC5A1 GJB6 MYBPC1 ITK ZIC5 LRRN3 STMN2 FGA PENK GPX2 MSR1 RASSF6 CFAP73 TSPAN8 CLDN2 ANLN SFTPB TMEM59L SMIM24 KLK10 CXCL14 RASD1 UBD MEGF10 ALDH3A1 GZMA CAPN8 RAMP1 CREG2 LRRC15 SLCO4A1 RPS4Y1 MYOM3 GSTM1 MMP12 TMEM119 PLN CLU MS4A1 IGLL5 CILP HSD17B13 EPHA10 CDHR4 SAA2 IGF2BP3 MSLN CACNA1E TOX3 S100A9 MUC16 KRT5 LCN2 RBP4 HLA-DQB1 EREG MMP13 PPM1E CFD BCAS1 FABP7 CEACAM5 HPCAL4 TNFRSF11B CYP4B1 XK MMP10 AK5 GNG4 DOC2A CTSE ZIC1 CDO1 L1TD1 SCGB3A1 CYP1A1 ANGPTL7 L1CAM UCHL1 RAB3B LTB GSTA1 ADM CPLX2 SACK1B MT1G SYT2 CEMIP SLCO1A2 S100A12 HLA-DQA1 SPINK1 TMPRSS3 SLC39A4 CALCA NPTX1 FBN3 RGS7BP SAA1 BMP7 TNNT3 TM4SF4 SGMS2 SERPINB5 EYA1 ORM1 CACNG4 CA3 FGL1 SPRR3 TMC5 FOXQ1 EIF1AY PALLD CALB2 CACNA1I DDC ALB SPRR1B SCN2A EPHA1 IGSF11 SLC34A2 PGCKA1 ADGRB1 AADAC COL28A1 KRT4 PAEP TEKT1 SPAG6 GABRA3 TMEM150C AQP3 SPRR2A TREM1 SFTPC CHRNA3 CPXM1 ELAPOR1 RHCG MUC3A CP IL1B PRSS12 CA4 KCNQ5 UGT8 HILPDA INA CCDC141 ISG15 CHST9 MKI67 NOXA1 RTN4R GABBR2 COL25A1 KLK6 SEMA3E SCEL SERPINE1 MYO3B MYH11 S100A8 SCGB3A2 KRT23 IER3 VTCN1 VIL1 SERPINB3 FGFR3 AKR1C1 IGSF9B UPK1B ADIPOQ GNLY KLK7 HS6ST3 DLK1 APOL4 KRT13 KRT15 PKP1 PI3 CX3CR1 C1QB DNAH2 SYT13 KCNT1 SMOC1 MRAP2 DNAH3 C6 CDT1 MSMB ATF3 MLXIPL AQP5 SLC1A7 PAX8 ST6GAL2 VWA3A FKBP5 TLR3 ALDH1L1 PSAT1 UTY ERICH3 MLC1 SACK1A DPP10 STAC2 CXCL17 SELENOP DDN EGF FOS USP9Y SERPINA3 CIDEC DSG3 ZNF365 ENKUR PTHLH VSNL1 KRT6A GREM1 SLC26A9 SCD FAXDC2 CYP3A5 DNAH17 GREM2 INHBA FNIP2 CLCA2 TUBB4A STEAP4 PPP4R4 NTS FGF2 ATP6V1B1 C11orf96 VIT KLHDC7A COMP KRT17 COL2A1 RIMS2 PCK1 PGC SFRP4 VSTM2L DNER PTX3 SUSD4 TRIM29 LEP KDM5D PCSK9 NEFL POF1B CD36 DDR2 ETNPPL ADGRF1 MAP7D2 CEACAM6 ANGPT2 TSPAN11 SFTPA2 CTSV STC1 CXCL6 MYOCD B4GALNT4 IL1RN CFI MET FST CXCL5 CXCL13 CALML3 AKR1C3 GAP43 CXCL2 UGT2B4 MATK NDUFS7 SBSN TBX15 CYP1B1 DUOX2 G0S2 CTNND2 GDA SLC29A4 ZBBX SYT4 KCNS1 GRIK2 LRP2 C16orf89 RGMA SPINK5 GALNT5
Column: ACEL-20-e13280-s008.xlsx-Table_S7_Related_to_Fig_4-Unnamed_7
Caption: distribution of total counts among samples, which we used to remove low‐expressing samples (Figure **S1**)  Tables S1 and S12  Click here for additional data file

Genes (45): PLIN1 SLC6A15 SHISA9 CADM2 HGD TRAPPC5 ATP1A2 ATRNL1 ITPKA SIRPB1 SLC5A9 SLC51A PCSK1N RASL11B MYO3A CA14 JAKMIP3 MMP17 HFE TRIM58 ECRG4 B3GALT2 KCNH3 GRP AGT NLRP2 VNN1 DNAH6 AMPH KYNU PNMA3 GRIA1 CXCL9 DES PTPRT CFAP126 NKG7 FYB2 BHMT2 SV2C HSPA6 LRFN4 THNSL2 MTTP PTH2R
Column: ACEL-20-e13280-s008.xlsx-Table_S7_Related_to_Fig_4-Unnamed_8
Caption: distribution of total counts among samples, which we used to remove low‐expressing samples (Figure **S1**)  Tables S1 and S12  Click here for additional data file

Genes (369): CRABP2 ADAMTS4 SCUBE3 COL10A1 PKD1L2 NEB DPYSL4 SCGN ERAP2 NTRK2 KLB EGR3 CFAP157 SORBS2 RIMBP2 CALB1 LYPD6 ECT2L CRLF1 MMRN1 NEK2 HES6 FRRS1 HR MUC5B SERPINA1 ADGRG6 CD14 DST HPN IRX2 NAPSA LHFPL4 HSPA4L EYS MUC1 TRHDE MIB2 CD79A TUBB2B ITGB4 LONRF2 HMCN1 MZB1 VWA7 F13A1 ITGA2 CLDN1 ASPHD1 LMO3 PLIN4 PEG10 RORC SELP TENM2 ECM2 COL8A1 DNAH5 AQP1 KCNH1 TTK ALAS2 SCN3A CHIT1 SALL1 LRRC4B FOXJ1 COL9A2 ACTG2 PAPPA2 RNF128 PPP1R16A FCGR3B CLEC3B LAMP3 A2ML1 COL17A1 MARVELD2 CD163 AKR1C2 ERMN CCN4 MUC13 HAGHL EGR1 QPCT IGSF10 HK3 CLGN RANBP3L LYPD3 CXCL10 HSPB1 VNN2 TESC S100A2 SFRP2 CES1 TOGARAM2 ACHE AKR1B10 RGS6 ANKRD1 NETO1 POLQ MARCO DUSP1 TUBB3 PLEKHG4B CSMD1 TGFBI CACNA2D2 CNNM1 CCR5 ERBB4 FOSB CDHR1 PDK4 ENHO HOPX MEGF11 PDZK1IP1 C4BPB SLC44A4 EPPK1 TFCP2L1 TP63 SFN GRIN2A FAT3 BMPR1B MB CSTA DNAH11 TTYH1 ST6GALNAC1 DIO2 RGS1 ATP1A3 TGM1 KLKB1 POSTN ACVR1C FN1 ARHGEF4 IRX6 DMGDH FBP1 SLC4A11 RRAD COL6A2 FCGBP ELAVL2 NAPRT ACSL6 HLA-DQA2 BAIAP3 NKAIN2 ITGA1 SLITRK6 NR4A3 TOP2A ELOVL6 JUNB OPLAH DPP6 SCN4A ALOX15B PTPRN SCG2 GRIN2C CHGB FABP4 ABCC2 TRIM55 DRC1 SLC7A2 GDF15 PLA2G2A OLR1 TJP3 HBA1 CD24 ANGPTL4 MELK COL4A4 FGFR4 BIRC5 PARP10 RHPN1 NEFH RNF208 CITED4 ASPM PLAAT5 POU5F1 TMEM63C PCP4L1 ENPEP REEP6 NME3 SGPP2 CFB IFI44L COL11A1 COL3A1 TMEM184A IL6 HJURP P2RY1 NRGN SH3RF2 SCARA5 ACKR3 CSF3R POU2AF1 KRT7 PRODH ONECUT2 SPTB APOA1 DEPDC1 SYT1 LGALS12 TNXB CPAMD8 OASL TLR2 MUC20 GPM6A PI16 CNMD FAT2 SUSD2 GBP6 IL17RB ITGB3 FGF9 ABCA4 SLC60A1 SLC4A1 APOD IP6K3 APOE AEBP1 NGFR SLC11A1 IL7R EMILIN1 AQP7 CDC20 GSTM5 ZBED6 DSP GRIK3 ENC1 GJB2 KCNH8 NMNAT2 ZMYND10 HSPG2 DIRAS2 FMO5 THEM6 TMEM178B NRXN1 TUBA4B APOB SCAND1 FNDC10 PAX6 COL4A3 PHACTR3 ABCC3 KIT CXCL8 HKDC1 SLC38A3 HAS3 SLITRK4 S100P HPR PCSK2 FSTL4 GLDC HMGA2 XDH PTGS2 ADH1C COXFA4L2 DTL COL7A1 PCDH20 JCHAIN NR4A1 COL4A6 PRIMA1 KIF14 ABCB1 CLDN10 MFAP5 HPGD MMP11 TENM1 CNGA1 THBS1 SLC27A2 COL1A2 CPNE4 NEURL1 ECEL1 GPR158 ARC C7 PHGDH LRRC32 VEGFA OGN FREM2 CAMK2B CA12 SLC16A9 NT5E MTMR7 PCDHGC5 AZGP1 PLCH2 DPP4 LYVE1 LRG1 CDH4 SFTPD SFRP1 AQP9 CDKL2 AREG ABCC6 PCSK1 SLC22A3 POPDC3 GPNMB WNT11 CEACAM1 CLEC4F TFAP2A DLGAP1 TDO2 EDN1 SLPI LIME1 ESPN TF DLEC1 SPAG17 ITGB8 FOLR1 SCIN CHI3L1 TNNC1 TNS4 NECAB1 GFAP SCN1A SCNN1D GLT1D1 OSMR VCAN TFPI2 CRYM
Column: ACEL-20-e13280-s008.xlsx-Table_S7_Related_to_Fig_4-Unnamed_9
Caption: distribution of total counts among samples, which we used to remove low‐expressing samples (Figure **S1**)  Tables S1 and S12  Click here for additional data file

Genes (389): PCSK9 MYH11 ALPK2 MMP11 TFCP2L1 CLDN6 FSTL4 NECAB1 STUM ITPKA ATP1A2 SPRR3 EIF1AY GFAP UCHL1 SALL1 SLC14A1 C4BPA ZFY UGT2B4 DNAH6 HBA1 FBN3 FAT1 PON3 COL4A6 EEF1A2 OPLAH STAC2 TRDN DSC3 SAA1 PLA2G7 CST1 CLU RANBP3L DUSP1 MARVELD2 BRINP1 FKBP5 ATF3 DTHD1 ECEL1 TMEM184A CA12 FOXJ1 UBD HMGCS2 PLN ATRNL1 DDX3Y KLK6 PPM1E BMP3 PTPRN GALNT5 SCN1A ISG15 GDA COL9A1 FUT9 SERPINB5 TEKT1 SCGB3A2 SYT12 CFAP100 SPP1 MYBPC1 FCN1 POU2AF1 IDO1 SLCO1A2 FSCN1 SERPINB2 LYZ TMEM59L CACNA1B TREM1 MACF1 FGL1 VIT MUC13 HSPA4L ABCB1 AMPH FABP4 ADIPOQ ALB L1TD1 EPHA7 ANGPTL7 VTN ADH7 SOCS3 CDH12 PHGDH RRM2 TM4SF4 SERPINA1 SCGB1A1 SPAG6 SLC26A9 KLKB1 RTKN2 KANK4 SFTPB GABRP MXRA5 CEACAM6 EGR1 PRSS2 FYB2 C7 BPIFB1 CDKL5 PSAT1 APLNR CRABP1 KRT13 CA10 SH3RF2 KRT6A GNG4 CCL18 PNMA3 RECQL4 NPTX2 THEM6 SLC44A4 CD36 WDR72 GABRA3 TNNT3 PI16 TBX15 ADARB2 IRX2 ORM1 MMP13 SPRR1B PCP4 SLC60A1 SFRP1 EREG ATP10B SPTB ITGB8 FOXQ1 RGS7BP LRRN3 CALML3 PLA2G2A SFRP4 SLC7A2 VWA3A CYP1A1 ERBB4 NPPB FABP7 FGF9 CLEC3B SLC27A2 KDM5D ACKR3 LTF SORBS2 SAA2 COL1A2 TMEM63C ELFN2 AZGP1 SH2D5 ABCA13 VNN2 PEBP4 EGR3 SFTPA2 MMP12 FBXO2 AKR1B10 MSMB MZB1 APOL4 CAVIN2 FBP1 AQP7 RNF208 SELP ADAMTS4 SLAMF7 SELENOP NKAIN2 CDHR4 AK5 RNF128 KRT16 SERPINB13 KCNH3 RPS4Y1 NPPA ZBTB16 IER3 AADAC C6 FGB SYT4 PDIA2 VTCN1 GRIA1 DUOX2 BPIFA1 HAGHL METRN CLDN2 KRT6C UBE2C PALLD CITED4 ERICH3 ADAM23 TJP3 SCD GJB6 DLEC1 PAEP KCNH1 MS4A1 CPLX2 AP3B2 SPINK1 ALDH1L1 UTY LMO3 INA SPRR2A CDA KLK7 SMIM24 RTN4RL2 MAP7D2 CYP4F11 SYT2 AQP3 SCN3A VIL1 TMPRSS3 FAT3 FGA HLA-DQA1 GRP ANGPT2 SPAG17 KLHDC7A HBB JCHAIN ERAP2 CHI3L1 OLFM4 FPR1 HLA-DQB2 DDN VNN1 CD109 CHI3L2 VWA7 NR4A1 COMP ADGRB1 TESC NFE2 ERN2 OGDHL GPM6A CD24 SFTPA1 P2RY1 IGF2BP3 RET IGLL5 MYO3A HMCN1 SLC39A4 PPP1R1B MMP10 SLC5A1 DSG3 SFTPC SLC4A1 CALCA MLXIPL CLIC6 FCGR3A DPP10 STC1 CLGN CX3CR1 ITK KCNT1 FAM81B RASL11B AQP4 USP9Y GSTA1 FGG PROM1 KLB TF SBSN HBA2 PNCK NTS NR4A3 POF1B MME C16orf89 C2 SACK1A ADH1B OXTR TUBA4B CFAP126 COL2A1 PLEKHG4B TNXB ETNPPL RHCG SOX11 PGC PRAME MYO18B KRT23 HSPB1 CDHR1 BHMT2 SPOCK3 RAMP1 MUC5AC GREM1 KIF1A GLDC NEURL1 ZNF365 TFF3 CEACAM5 CXCL13 EPHA10 WIF1 EYA4 TRPM8 KRT5 CRIPTO FNDC1 TMEM119 UPK1B KRT4 CYP24A1 KRT6B MUC16 GRIK2 SYT13 ZIC5 ABCC3 AGT LHFPL4 B3GALT2 PLAAT5 ZNF385B ARMC3 DPYSL4 PENK MMP1 IGF2BP1 SERPINB3 PTPRZ1 HFE DOC2A MYO3B MRAP2 SOX2 GABBR2 RYR3 ABCG2 CDHR3 GJB2 LRRC4B TUBB4A MLC1 PKD1L2 GADD45G
Column: ACEL-20-e13280-s008.xlsx-Table_S8_Related_to_Fig_S7-Unnamed_7
Caption: distribution of total counts among samples, which we used to remove low‐expressing samples (Figure **S1**)  Tables S1 and S12  Click here for additional data file

Genes (753): ECM2 SACK1B LCN2 MUC1 AP3B2 PRAME ERMN DLK1 GDA ACTG2 SGPP2 ZBTB16 ZFY IL33R CLIC6 PNCK MMP1 CDKL5 CALCA NEURL1 PROM1 COL6A3 SFN SCG2 SFRP4 KANK4 FABP4 OCLN RASD1 CLU APLNR SGMS2 SEZ6L FMO5 CCDC78 SLC26A9 INA ZNF365 PSCA RYR3 CD36 SLC5A9 CALB1 FBN3 EPHA7 CEACAM6 HLA-DQA1 RARRES1 ECEL1 KRT7 RRM2 MUC5B SERPINB2 ZIC1 ZBED6 CLDN10 PTPRZ1 TDO2 KCNS1 SFRP1 SLC44A4 GSTM5 SLC4A11 LRFN4 SCNN1D FBN2 CDA BCAS1 HFE S100A2 MEGF11 AQP4 GPD1 ESPN FNIP2 GRIK3 CACNA2D2 GLT1D1 NLRP2 CFAP73 CFB SLC39A4 HGD GREM2 KRT6B SPTB MELK CPS1 KRT16 COL8A1 SLC60A1 CYP4F11 CNTN1 GBP6 PI15 CST1 TMC5 VIL1 DIRAS2 CCNB2 ZNF385B CLCA2 CHI3L1 SECTM1 MSR1 ABCA13 HK3 CA10 TNNT1 S100A12 FSCN1 NTS CDHR1 SOX2 GPNMB OLFM4 CFTR RASSF6 ARMC3 SCN3A SCN2A MYO18B FREM2 EYS IGLL5 DTHD1 KRT23 OMD PTGDS UPK1B LRP2 PLEKHG4B CXCL8 COL17A1 MLC1 C6 KCNH8 COL22A1 SERPINE1 LEP KRT6A CNMD CTSV IGF2BP1 GLDC TREM1 MATK B4GALNT4 PCSK1N ACKR3 SLC7A2 HBB ADH1C ESR1 SCIN IRX2 RTKN2 COL3A1 CYP1B1 TRDN PCDH20 C11orf96 VWA3A TRAPPC5 FCN1 AQP5 EGF SCAND1 MXRA5 RECQL4 NAPRT TNNC1 RPS4Y1 PKD1L2 SMOC1 SLC29A4 ADAM23 EIF1AY KBTBD12 CLDN2 XDH KCNH1 RGS7BP SLCO4A1 OXTR COL4A6 SAA1 STEAP4 AKR1C1 MLXIPL ADH7 MUC16 FOLR1 KRT5 IER3 GRP CES1 SLC1A7 DSG3 C4BPA PTPRN ADARB2 SELP PI3 PIGR AMBP CLDN18 SCGB3A2 TBX15 CD79A VTCN1 SCUBE3 MUC20 ANGPTL4 DMBT1 CDHR4 SLC4A1 ALDH1L1 RGMA MRAP2 SAA2 TEKT1 KIT EMILIN1 SLC5A1 SFTPA1 KRT13 F5 C1QB DIO2 PLA2G2A MSMB TLR2 P2RY1 COL1A1 CITED4 GNLY XK DEPDC1 BPIFA1 MYOCD RORC CXCL9 PNMA3 TP63 ANLN SPRR1B IGFBP5 ADGRG6 RGS1 PCP4L1 ACHE MYO3B FGL1 SCGB1A1 S100A1 CLDN5 NRGN PHGDH AKR7A3 ERN2 GPRC5A COL7A1 FOXQ1 HMGCS2 KRT17 RIMS2 UBD CLEC4F AKR1C2 KCNE4 SPAG6 ERAP2 ST6GALNAC1 KYNU AKR1C3 SV2C SBSN ARC SCN4A PAX8 NPTX1 FCGBP TRIM58 AQP7 GJB6 HOPX VTN SERPINA1 MMP13 TRIM29 EPHA1 SFTPB NPPB OASL CXCL10 ZIC5 CXCL6 CADM2 CCDC141 CD163 MFAP5 MYB WDR72 NEFM MUC4 FBXO2 GAD1 SPOCK3 POU2AF1 KLK6 SLC11A1 PTGS2 TRHDE CPLX2 FOSB MSLN CPAMD8 OGDHL EYA4 CHI3L2 FCGR3A LIF DPP6 DAPL1 MIB2 MELTF KDM5D SUSD2 KRT1 ABCC3 CERKL CLDN3 IL7R HBA2 GAP43 SLAMF7 CRLF1 SULT4A1 HPR PCSK1 TFF3 TUBB4A UBE2C ITGA1 COMP SYT12 CPNE4 KCNQ5 HPGD CPXM1 RNF128 GSTA1 CXCL13 SERPINA3 ATF3 PCK1 SLC34A2 ATP10B FABP7 RBP4 AKR1B10 SCEL PENK HLA-DRB5 RGS6 CP IL17RB C4BPB PPP1R16A EGR3 FRRS1 NMNAT2 NT5E C2 TESC CYP4B1 DSC3 PHACTR3 MZB1 PON3 PEG10 PCSK9 BMPR1B ELF3 GPX2 LIPH SH3RF2 EPHA10 S100A8 C1orf116 ADGRB1 KRT14 ELFN2 CYP2B6 NSG1 ITK FNDC1 ETNPPL RIMS4 TMEM184A CAPN8 L1TD1 CXCL17 S100P MUC5AC PDK4 CCL20 FBP1 GADD45G FGA CXCL1 SERPINB5 ARHGEF4 SCGB3A1 CHGA TNC LGALS12 CDKL2 S100A9 PAPPA2 CRYM PTPRT MUC3A COL9A1 ASPM BPIFB1 MMRN1 ABCC2 CACNA1E LAMP3 GPM6A HES6 HS6ST3 CNNM1 ENC1 VSNL1 ACVR1C DHRS9 SPAG17 CHRNA3 COL1A2 SCGN ITPKA SPINK5 CACNA1I SH2D5 SERPINB3 HR TNFRSF11B KLK7 DDX3Y KRT6C ENPEP DMGDH SPRR3 HJURP FGB STMN2 PLCH2 CDO1 HLA-DQB2 LYVE1 NAPSA CAMK2B POU5F1 TOGARAM2 AADAC CIDEC THEM6 DCDC2 CLDN6 PCDH19 PEBP4 CEACAM5 CFI CA2 SCARA5 MB STC1 AEBP1 CLGN OPLAH APOA1 MS4A1 ERBB4 IGSF9B IGF2BP3 SLITRK4 PRIMA1 ABCG2 CHIT1 PCP4 COL25A1 CREG2 BRINP1 ATP1A3 CDH4 MMP12 SERPINA5 SLC16A9 ADAM12 ABCB1 SLC27A2 KLB CFAP126 MYO3A SYT13 PLIN1 GSTM1 NTRK2 LGI3 KIF1A CCR5 LMO3 GABRB3 VEGFA ANKRD1 THBS4 LTB GABBR2 BAIAP3 CTSE PAEP KCNT1 PPP2R2C PTHLH FCGR3B TMEM63C IFI44L TUBB3 KCNH3 HLA-DQA2 FAXDC2 EREG PLA2G7 QPCT FAM167A C16orf89 FAT3 TRPM8 FGG KLK11 IP6K3 SLITRK6 DST SFTPA2 SACK1A PAX6 TJP3 COL4A3 FST MMP10 SOX11 MMP9 LONRF2 VNN1 CHST9 MARCO PRSS12 SPRR2A SYT4 FPR1 KRT15 CFP GALNT5 AQP3 STXBP5L CYP24A1 HSPB1 GZMA MUC13 POSTN HMCN1 SELENOP CCL18 PRSS2 FN1 TNXB OLR1 NETO1 ADIPOQ PGC ASPN SEMA3E ITGB3 BMP7 CA4 VIT SFTPC EEF1A2 LRRC15 PALLD MMP11 LTF TMPRSS3 LYPD6 KCNJ10 COL11A1 CYP1A1 MKI67 MYBL2 MACF1 FOXJ1 NFE2 CD14 ADAMTS4 CACNA1B TMEM59L HLA-DQB1 HP GABRP DUSP1 FAM81B GPR158 ALOX15 LYPD3 LYZ CLEC3B CNGB1 PDZK1IP1 NKG7 PROC TUBA4B SERPINB13 USP9Y ALAS2 FAT2 MTMR7 JUNB CDH12 DDC UCHL1 F13A1 PRSS3 EYA1 POF1B ADM DUOX2 KCNJ15 HPN PDIA2 LRRC32 RET MYOM3 COL10A1 PPP4R4 NPPA VCAN OGN LHFPL4 AREG C7 ORM1 MAP7D2 FGFR3 AMPH PGCKA1 IL1RN SLC4A4 TM4SF4 RELN PLEKHS1 FUT9 RASL11B EGR1 STRA6 UGT2B4 TOX3 ECT2L CACNG4 FKBP5 BEX1 CHTF18 UTY CALML3 ISG15 SLC7A11 SHISA9 GJB2 PLN ITGB8 ATP13A4 RAMP1 REEP6 PCSK2 IGFBP3 SLC38A3 SLC6A15 RAB3B SCD AK5 SFTA2 GFAP SALL1 CNTNAP2 TFPI2 FSTL4 CNGA1 CDT1 PRODH MYBPC1 TFCP2L1 LRP1B TNS4 GABRA3 SLCO1A2 CXCL14 GRIN2A EDN1 HSPG2 PKP1 JCHAIN COL2A1 ADGRF1 AZGP1 TENM1 CD109 DNAH6 NOXA1 ALOX15B MET ANGPTL7 TGFBI SPP1 EGR2 WIF1 HHLA2 DNAH5 IGFBP2 HMGA2 KRT4 BMP3 INHBA NRXN1 CCN4 IRX6 THNSL2 ZBBX NEFL CX3CR1 TNNT3 SPINK1 BHMT2 SNCG ANGPT2 NKAIN2 CEMIP CAVIN2 SYT1 FGF9 SOCS3 NGFR
Column: ACEL-20-e13280-s008.xlsx-Table_S8_Related_to_Fig_S7-Unnamed_8
Caption: distribution of total counts among samples, which we used to remove low‐expressing samples (Figure **S1**)  Tables S1 and S12  Click here for additional data file

Genes (327): CLEC3B FKBP5 GSTA1 MZB1 SPTB ZIC5 PRAME AQP7 PTPRN PHGDH FNDC1 ARMC3 THEM6 SERPINB13 ABCB1 DUSP1 MMP1 KIF1A COL9A1 RET ERAP2 MUC13 CLIC6 ZBTB16 CYP24A1 GPM6A KCNT1 CHI3L2 KRT23 FCGR3A ANGPT2 BRINP1 GABRA3 MMP11 C2 TNNT3 KDM5D AQP4 INA VTN TUBA4B KRT13 ERBB4 CDA ADIPOQ SPRR3 SCN3A TMEM63C SCGB1A1 TFCP2L1 GJB6 MS4A1 GDA COL2A1 NPPB SERPINB3 ADAMTS4 MUC16 CDH12 ORM1 ADAM23 ADH7 KLB SFTPC EEF1A2 MLXIPL EYA4 SLC7A2 SALL1 SELENOP SH2D5 BPIFA1 CST1 CA10 CITED4 PKD1L2 MLC1 POU2AF1 EGR3 ECEL1 ISG15 FGG TMPRSS3 AADAC LMO3 CACNA1B VIT UPK1B SYT4 TRPM8 IGF2BP1 PLN DDX3Y ABCG2 HMGCS2 HLA-DQA1 SOX11 CYP1A1 SPINK1 KRT16 CLGN RRM2 FGL1 AP3B2 COL4A6 GFAP ZNF385B RAMP1 TUBB4A SPRR1B CALML3 CPLX2 EIF1AY WDR72 NKAIN2 SELP HFE ZNF365 TRDN ATF3 AQP3 VWA3A IRX2 AKR1B10 DSG3 KCNH1 SPOCK3 MYO18B SERPINB2 ADGRB1 FOXJ1 SLAMF7 CYP4F11 KANK4 TM4SF4 MXRA5 FOXQ1 RASL11B ALDH1L1 PCP4 JCHAIN PON3 EREG STC1 DTHD1 GALNT5 POF1B RPS4Y1 FPR1 SLC60A1 APLNR TFF3 ELFN2 KRT6C NEURL1 OPLAH KCNH3 SERPINA1 ERN2 HBB SPRR2A GABRP CEACAM6 PALLD KRT5 RTKN2 PNCK PENK TNXB SOCS3 PRSS2 ANGPTL7 HBA2 CEACAM5 SLC44A4 SLC26A9 ITGB8 RECQL4 AZGP1 TMEM59L SBSN CHI3L1 KRT4 PCSK9 PDIA2 SFRP1 BHMT2 CDHR4 HMCN1 NTS HSPB1 UTY CLU RYR3 SCD L1TD1 SLC4A1 FGB C16orf89 FABP4 SCGB3A2 HLA-DQB2 DSC3 CDKL5 VIL1 CALCA CAVIN2 VNN1 ZFY USP9Y OXTR BPIFB1 ETNPPL SLC27A2 UBE2C CFAP126 C6 MMP10 SYT12 KRT6B CLDN2 FABP7 PEBP4 TMEM184A EPHA7 C4BPA FGA C7 IGLL5 SOX2 SLC5A1 COMP SYT13 EGR1 FBXO2 PLA2G7 PNMA3 FAM81B ABCC3 DUOX2 ITK AMPH VTCN1 ITPKA FAT3 CCL18 MYBPC1 MMP13 MSMB KLK7 COL1A2 GLDC FSCN1 AK5 KLK6 MAP7D2 FBP1 NFE2 FSTL4 SERPINB5 ABCA13 FUT9 MMP12 LHFPL4 TBX15 FGF9 PAEP GRP BMP3 CD109 CDHR1 FCN1 TEKT1 UGT2B4 IER3 RGS7BP MACF1 SFTPA1 ACKR3 SFTPA2 OLFM4 SPAG6 CXCL13 PTPRZ1 SPP1 MYO3A CLDN6 PGC PROM1 TJP3 OGDHL MRAP2 GJB2 RNF128 IGF2BP3 SLCO1A2 TREM1 SFRP4 SAA1 ATP10B SLC39A4 CX3CR1 SFTPB GABBR2 FBN3 LTF DNAH6 SAA2 KRT6A LYZ SACK1A UCHL1 GADD45G ADARB2 PLA2G2A SH3RF2 MYO3B NPPA TESC CD36 MUC5AC PLEKHG4B EPHA10 SPAG17 UBD WIF1 P2RY1
Column: ACEL-20-e13280-s008.xlsx-Table_S8_Related_to_Fig_S7-Unnamed_9
Caption: distribution of total counts among samples, which we used to remove low‐expressing samples (Figure **S1**)  Tables S1 and S12  Click here for additional data file

Genes (62): CFAP100 STAC2 ALPK2 ERICH3 METRN NECAB1 FAT1 DLEC1 SYT2 GREM1 CD24 RHCG ADH1B DPYSL4 AGT PSAT1 CRIPTO NR4A3 KLKB1 DPP10 VWA7 GRIK2 DDN HAGHL GNG4 MYH11 CDHR3 B3GALT2 SORBS2 HBA1 CRABP1 LRRN3 PLAAT5 TF STUM APOL4 IDO1 NPTX2 LRRC4B RANBP3L SMIM24 TMEM119 PPM1E ATRNL1 DOC2A SLC14A1 VNN2 SCN1A FYB2 CA12 PI16 ALB NR4A1 HSPA4L MME PPP1R1B KLHDC7A GRIA1 MARVELD2 ATP1A2 RTN4RL2 RNF208
Column: ACEL-20-e13280-s008.xlsx-Table_S8_Related_to_Fig_S7-Unnamed_10
Caption: distribution of total counts among samples, which we used to remove low‐expressing samples (Figure **S1**)  Tables S1 and S12  Click here for additional data file

Genes (426): SLC4A4 MMP9 NPTX1 SYT1 ATP1A3 SLITRK6 SERPINA5 CXCL6 MUC20 APOA1 HJURP EGR2 CLEC4F LTB CACNA2D2 CCNB2 COL1A1 SLC11A1 MUC5B ESR1 ASPN ELF3 SCARA5 ECM2 NRXN1 MET SERPINA3 MATK ARHGEF4 PTHLH HLA-DQB1 CXCL8 MKI67 CD163 SFTA2 CYP1B1 MYOCD PAX8 STXBP5L TNFRSF11B HGD ITGA1 PSCA EMILIN1 NEFM KRT17 CEMIP COL11A1 SCGB3A1 LRP2 TRHDE NSG1 LIF PPP1R16A PAX6 AQP5 FREM2 RGS6 SGMS2 TRIM58 LGALS12 SACK1B S100P OASL EGF CACNA1E DHRS9 SPINK5 TGFBI CFI SCAND1 HPN S100A9 CDO1 LGI3 FN1 IFI44L SLC34A2 ADM GSTM1 ARC MYBL2 RASD1 XDH S100A12 COL8A1 KYNU PRSS12 TNNC1 HES6 THNSL2 CREG2 C11orf96 CA4 GZMA RORC GPRC5A LONRF2 GAP43 NMNAT2 AKR7A3 PGCKA1 MYB DCDC2 CXCL10 ACHE ADGRF1 MSR1 FAXDC2 VSNL1 PKP1 AEBP1 CRYM DMGDH PPP2R2C BMPR1B CFAP73 KCNQ5 IL33R KCNE4 COL25A1 KCNH8 IL7R EYS ECT2L RIMS2 NGFR TMC5 POSTN NTRK2 TDO2 COL10A1 MYOM3 HR CPAMD8 SV2C CNMD ACVR1C GREM2 TRAPPC5 ADGRG6 SCGN NKG7 CYP4B1 FOSB PCSK2 FGFR3 CACNA1I MEGF11 AKR1C2 ATP13A4 SCUBE3 HK3 RELN EPHA1 CCN4 SLC38A3 PPP4R4 ALOX15B NAPRT F5 GAD1 KRT15 DEPDC1 PTGS2 DIO2 TUBB3 HPR ZBED6 ANKRD1 LCN2 AKR1C1 SUSD2 FRRS1 GPD1 COL7A1 OLR1 HMGA2 LRFN4 SEZ6L TP63 KIT GPX2 CXCL14 CLDN3 SULT4A1 CHST9 SLC7A11 ALAS2 CFTR TNS4 MIB2 SLITRK4 DDC NOXA1 RASSF6 CFP FOLR1 CRLF1 DAPL1 SCEL CES1 PLEKHS1 PCK1 CCDC141 CXCL17 CNTN1 CP GPNMB AKR1C3 SMOC1 SCN4A MARCO RIMS4 PDK4 BCAS1 CTSV ABCC2 CHIT1 PI15 ESPN CIDEC PCSK1N MELTF GSTM5 SLC16A9 DST CXCL9 KRT7 PCDH20 FBN2 CLCA2 ZIC1 SGPP2 LIPH CYP2B6 CERKL COL22A1 S100A2 SEMA3E CCL20 IP6K3 ADAM12 HOPX NT5E NRGN NEFL CNNM1 PIGR SNCG DNAH5 C1orf116 SECTM1 CPNE4 SCIN TLR2 KBTBD12 IL1RN ENC1 FNIP2 NLRP2 DPP6 OMD PLIN1 CAPN8 S100A1 CAMK2B CLDN5 ALOX15 STMN2 LRRC32 IRX6 F13A1 TNC GRIK3 RARRES1 C4BPB IGSF9B PDZK1IP1 IGFBP3 ANGPTL4 DIRAS2 GLT1D1 DMBT1 LYVE1 PRSS3 KCNJ15 HSPG2 SLC5A9 PCP4L1 RGMA RBP4 GRIN2A NETO1 FMO5 IL17RB FCGBP ST6GALNAC1 TNNT1 CNGA1 RGS1 LEP CDH4 TENM1 PROC ENPEP PTGDS RAB3B MFAP5 HHLA2 VEGFA GPR158 AREG ERMN B4GALNT4 HLA-DRB5 CA2 CDKL2 LRP1B PCSK1 ITGB3 NAPSA PEG10 ASPM OGN PRIMA1 COL17A1 OCLN STRA6 TOGARAM2 LYPD3 CTSE MUC4 CXCL1 PAPPA2 REEP6 C1QB ACTG2 HS6ST3 CPXM1 CHTF18 THBS4 S100A8 CADM2 COL6A3 VCAN POU5F1 SLC4A11 PCDH19 MUC1 KCNS1 CLDN18 KLK11 LRRC15 QPCT CALB1 CDT1 SFN SHISA9 MELK KRT14 MUC3A BAIAP3 CLDN10 GBP6 BEX1 PTPRT LYPD6 SCN2A SCNN1D HPGD COL4A3 CNTNAP2 PRODH TRIM29 CHGA KCNJ10 PLCH2 CD14 CD79A BMP7 HLA-DQA2 STEAP4 ADH1C MB KRT1 EYA1 CCDC78 SERPINE1 LAMP3 MMRN1 FCGR3B CFB ANLN MTMR7 EDN1 IGFBP2 GABRB3 TOX3 TFPI2 SLC29A4 AMBP DLK1 GNLY COL3A1 INHBA PHACTR3 MSLN PI3 ZBBX FAM167A SLC6A15 CACNG4 SLCO4A1 CCR5 HP CNGB1 FAT2 XK SLC1A7 CHRNA3 SCG2 FST CPS1 IGFBP5 JUNB
Column: ACEL-20-e13280-s008.xlsx-Table_S8_Related_to_Fig_S7-Unnamed_11
Caption: distribution of total counts among samples, which we used to remove low‐expressing samples (Figure **S1**)  Tables S1 and S12  Click here for additional data file

Paper: PMC7811842 (part 5 of 7)
